Paper: PMC7488757
Gene lists read by software from the paper's tables and supplementary files (Rummagene). Names were converted to human gene symbols, whatever the organism studied; row order is not kept.

Column: mmc12.xlsx-Antibodies-ADCs-IgGs-Unnamed_8
Caption: therapies, and cell therapies—only two (both vaccines) are produced in any insect manufacturing system (**Table S25**)  Table S25. Database of All Approved Advanced Biologic Therapies That Contain Proteins in Their Formulation
Genes (24): CD19, CD274, CD38, CD52, CTLA4, EGFR, ERBB2, FLT1, IL17A, IL17RA, IL1B, IL2RA, IL4R, IL5, IL6, IL6R, KDR, PCSK9, PDGFRA, SLAMF7, TNF, TNFRSF8, TNFSF11, VEGFA
